Paper: PMC10125994
Gene lists read by software from the paper's tables and supplementary files (Rummagene). Names were converted to human gene symbols, whatever the organism studied; row order is not kept.

Column: 41598_2023_31232_MOESM1_ESM.docx-0-Alias
Caption: 71-Plex Discovery Assay® Array (HD71); Human Soluble Cytokine Receptor 14-Plex Discovery Assay® Array (HDSCR14); ADAMT**S1**  Supplementary Information
Genes (9): CCL1, CCL11, CCL24, CCL26, CCL27, CX3CL1, CXCL1, CXCL13, CXCL5

Column: 41598_2023_31232_MOESM1_ESM.docx-0-Cytokines_1
Caption: 71-Plex Discovery Assay® Array (HD71); Human Soluble Cytokine Receptor 14-Plex Discovery Assay® Array (HDSCR14); ADAMT**S1**  Supplementary Information
Genes (17): CCL13, CCL2, CCL5, CCL7, CCL8, CXCL10, IFNL2, IL2, IL22, IL27, IL3, IL4, IL5, IL6, IL7, IL9, LIF

Column: 41598_2023_31232_MOESM1_ESM.docx-0-Alias_1
Caption: 71-Plex Discovery Assay® Array (HD71); Human Soluble Cytokine Receptor 14-Plex Discovery Assay® Array (HDSCR14); ADAMT**S1**  Supplementary Information
Genes (8): CCL13, CCL15, CCL2, CCL22, CCL4, CCL5, CXCL10, CXCL9
